Paper: PMC8132386
Gene lists read by software from the paper's tables and supplementary files (Rummagene). Names were converted to human gene symbols, whatever the organism studied; row order is not kept.

Column: 13195_2021_839_MOESM1_ESM.xlsx-Table_S3-Supplementary_Table_3_144_potential_marker_proteins_identified_in_platelet_membrane_proteome_from_a_probable_AD_pool_FDR_7
Caption: It has recently come to our attention that a paper we published in 20**1**  Additional file 1: Supplementary Table S1. 1009 proteins identified by unique peptides (top group members) identified in platelet membrane proteome from either a probable AD pool or a cognitive normal pool. Supplementary Table S2. 1957 total proteins (all potential group members) identified in platelet membrane proteome from either a probable AD pool or a cognitive normal pool. Supplementary Table S3. 144 potential marker proteins identified in platelet membrane proteome from a probable AD pool (FDR < 7%). Supplementary Table 4. 10 Classes incorporating 97 potentially novel AD biomarkers quantified in platelet membrane pools
Genes (143): ATP6AP1, ZFPL1, PNKD, UNC45A, STX11, DNASE1L1, HTT, CORO1C, FASN, RASA1, PLGRKT, AFG3L2, STT3A, SEPTIN7, THEM6, ACTR1B, SOD2, ARPC2, THBS1, RECK, FGA, ATP5MG, TSPAN4, PTPN6, CD109, PTPN12, GDAP1, MDH2, CTSD, IGF1R, ADD1, AGK, RNF213, EEF1A1, MYCT1, SCAND3, PRKACB, SPARC, SPTB, TPP2, CAP1, ACADVL, ADCY10, PDE5A, MTOR, FTL, CPNE3, COPA, DNM1L, HBA1, MYH9, VPS13C, DCAKD, PCSK6, MTMR12, C4BPA, PSMB1, HP, LMF2, PSMB2, GSN, STX16, NCKAP1L, EEF1G, MPDU1, RNASEL, LBR, VWF, CLIC1, CYFIP1, TPP1, KCNK6, IPO7, SEC23A, MYL6, BNIP2, TF, SERPINE1, NIPSNAP1, ATP6V0C, ACOX1, APOB, NBEAL2, AGPS, ANXA1, LRRC7, LAMA4, PSMD6, GP9, UBR4, EML3, DPYSL2, TRPC6, TM9SF3, TSPAN32, PROS1, SEL1L, SERPINA1, SUSD1, GC, CMIP, AP1G1, FN1, TM6SF1, OGDH, RAC2, MGAT4B, ACAT2, CLDN5, SIDT1, PSMC6, PRDM8, TRIM28, AP1M1, LNPK, AP2M1, FGB, ACAA2, TARS1, AGL, ATP2C1, B2M, CORO1A, HCK, TGFB1I1, SEPTIN8, COPS5, DOK3, CLTC, MYO1C, VTN, SERPINE2, PI4KA, VASP, SLC25A13, MYO18A, NID2, FGG, ANXA3, TESC, FCGR2A, LPCAT1, SLC35E1

Column: 13195_2021_839_MOESM1_ESM.xlsx-Table_S4-Unnamed_3
Genes (96): VASP, TPP1, HTT, RAC2, AGK, SOD2, MYO18A, VWF, FCGR2A, ATP2C1, SEL1L, OGDH, STT3A, IGF1R, DNASE1L1, ACADVL, MDH2, RASA1, GP9, LMF2, STX16, LPCAT1, STX11, AP2M1, SERPINE1, VTN, RECK, HP, ANXA3, HBA1, MPDU1, ATP6AP1, AFG3L2, TRPC6, GC, SIDT1, ARPC2, LAMA4, TSPAN4, SPARC, ATP5MG, C4BPA, PI4KA, SERPINE2, FASN, BNIP2, CPNE3, APOB, HCK, FTL, PNKD, PSMD6, CAP1, FN1, B2M, CORO1A, TF, KCNK6, FGB, NID2, DNM1L, CD109, GSN, NIPSNAP1, CTSD, ACOX1, SERPINA1, ACAA2, TM9SF3, MGAT4B, AP1M1, SEC23A, MYL6, ANXA1, PSMB1, ZFPL1, SLC25A13, FGG, PROS1, ACOT9, MTOR, CLTC, CORO1C, TESC, PSMB2, MYH9, SUSD1, THBS1, RNASEL, MYO1C, COPA, PSMC6, AP1G1, DPYSL2, PCSK6, FGA

Column: 13195_2021_Article_839.nxml--Symbol
Caption: It has recently come to our attention that a paper we published in 201**3**  Overlap of AD platelet membrane protein changes with previously proposed mechanistic and diagnostic biomarkersMGAT4BVPS13CAGPSFTLIGF1R
Genes (5): AGPS, FTL, MGAT4B, VPS13C, IGF1R
